Paper: PMC13791046
Source: Rummagene, which extracts columns of genes from supplementary tables. Genes are given as human symbols even where the study used another organism, and not in the table's order.

Column: gkag1237_supplemental_file.docx-10-XIST_region
Genes (131): GPR173 PCMTD2 FAAH2 CFAP61 DHRSX SYNDIG1 ARFGAP1 WFDC2 HCFC1 ABCD1 ZC4H2 SLC16A2 PAGE2 SPIN3 RAB22A KCNQ2 RIN2 MAGEH1 LAS1L EDA2R BHLHE23 VAMP7 SRXN1 SPRY3 AVPR2 HAUS7 RPGR UBQLN2 GRPR CA5B MID1IP1 GLRA2 RSPO4 UPRT SIGLEC1 MECP2 SHOX IL9R HSPA12B WNK3 PPP2R3B P2RY8 JPH2 RLIM GID8 KLF8 GYG2 ASB9 ASMT HRH3 SRPX MAGED4 PLCXD1 PABPC1L2B BIRC7 VAPB SCRT2 MKKS ACE2 STARD8 TFAP2C SPEF1 CDH22 PDZD4 XRN2 RAE1 SLC52A3 L1CAM PROKR2 XG CHIC1 COL20A1 OFD1 PFDN4 RBBP8NL GATA5 ARHGEF9 NAP1L2 PHF8 TRAPPC2 RIBC1 BMP7 FAM110A EGFL6 NKAIN4 TSPAN7 ABCB7 CBLN4 NALF2 CD99 PABPC1L2A CRLF2 RASSF2 ZDHHC15 PSMF1 CST5 SSX7 MMP9 BGN CSF2RA PJA1 LAMP5 AMER1 GPM6B COL9A3 SPIN4 ZBED1 PIR GEMIN8 VSIG4 AKAP17A TOX2 PLXNB3 ZXDA CSTF1 FANCB HELZ2 NEXMIF IGBP1 CDH4 CDX4 SYTL5 ATP2B3 NTSR1 ZCCHC13 SLC12A5 TCF15 ITIH6 ANGPT4 RAB9A NAA10
